Source: Rummagene, which extracts columns of genes from supplementary tables. Genes are given as human symbols even where the study used another organism, and not in the table's order.

Genes (580): PRKCB, ENPP2, MAPK8IP2, KRT19, TREM1, CHRDL1, PSMB9, SCNN1A, DCAF12L2, NCALD, CLCA2, ACE2, GLYATL2, HSF4, AOX1, SLFN11, FAM124A, PYY, CYP4F22, RARRES1, PDZRN3, BCAN, SLC5A8, S100A9, SP5, BEX5, AMDHD1, MLLT11, GNG4, GPM6B, RNF223, SERPINB5, HEATR6, SLC7A3, CYP1A1, EPSTI1, NXPH1, FOSL1, GJB1, MGAT3, ELOVL3, RASL10B, SOX8, F10, FGFR4, RNASE7, PSORS1C2, SLFN5, KHDRBS3, CHGA, TLE4, MEOX1, BOC, AQP5, SPRR1B, SLC25A10, ECEL1, CHI3L1, SALL1, P3H2, RSPO3, TOX, STAC2, CACNG4, JAK3, TENT5A, ASS1, ALAS1, TNFRSF17, MUC6, ATP12A, TMEM156, SASH3, SLC5A1, POSTN, NAA10, KIF1A, TTLL12, FAM171A1, DPP4, F7, CD27, GPR15LG, ASCL1, RARA, DUSP9, NRTN, TUBB2B, H2AJ, SCT, MFSD2A, SRPX, STUM, SLC38A3, LAX1, MYO1G, CA4, ARC, IL2RG, ITM2C, BMP8B, RBP4, ANTKMT, SPOCK2, ODC1, ZCCHC12, PAGE1, ST6GAL1, SCIN, ICAM1, SFRP1, SPRR2A, ANGPTL4, COL23A1, GFRA3, MAP7D2, LCN2, FBXO27, NCCRP1, CHIT1, PLEKHB1, NHLRC4, CHGB, LYNX1, MAP3K8, APOC1, IRX1, PKP1, C6orf141, CASP1, PCSK1N, SLC22A11, ACKR1, TSPAN8, FZD8, CCL2, MT3, ADAP1, CTSE, HBA2, GSTP1, ITPR3, PHLDB2, MAGEA1, TMSB15A, COL11A2, TNMD, METRN, DSG1, ZNF486, TMEM47, ABCC4, C2CD4D, GZMB, LACRT, HPX, CAPN6, MYF5, FGF19, RTN1, IL10RA, TCF21, SAA1, LDOC1, WDFY4, CHI3L2, PLTP, LSS, CPAMD8, TRPV4, KCNJ1, GSTM3, CCL22, ID4, ZFY, VGLL1, LAGE3, TCN1, CPNE5, CALML3, MVD, PTPN7, LORICRIN, DLX2, SCD, DLX5, KCNMB1, WIF1, DSC3, C4BPA, LY6K, DNAJB13, PAPLN, CXCR6, GUCA2A, TAP1, SCGB3A1, PDGFD, TFF2, AOC3, CDKN1C, HOXA5, TRPA1, BMAL2, ACKR2, PGGHG, ALPL, CORO6, DDX3Y, RCSD1, PDLIM2, MMP12, DCX, MID1, CD247, NUDT10, NGFR, SOX11, ITIH5, TRIM31, CYP26B1, HAPLN3, PPARA, ATP6V1C2, PCK1, RIPPLY1, SLC5A12, DUOX2, COL2A1, CDK6, ZNF354C, GPR143, ZNF711, MAGEA4, PSAT1, VTN, CITED1, LYN, DCDC2, MYF6, PFKFB2, WT1, SLC44A4, FAM89A, RBM24, PKIA, NAGS, ANPEP, KRT4, GAL, NDP, TTYH1, KCNH2, LY6D, LRRC8C, KRT86, HMGCS2, ADRA1B, WNT6, TIMP4, PI15, RASGRP1, CLDN6, ZNF750, CD79B, KLK8, FABP7, KLHL13, MSLN, RNF43, MOB3B, IL6R, SCUBE1, FATE1, GJB5, SLC6A14, CRABP1, TFR2, ADCY5, SPAG16, TM4SF4, MYH1, MZB1, SBSN, CCL16, GPC3, GRAMD2A, NTRK2, UNC5A, GPRIN2, TRAF1, G6PC1, TUBA3C, EGFL6, FXYD3, CPA6, FERMT1, DCD, KLK14, ASB9, HLA-G, IKZF1, TM7SF2, HACD1, ATP6V0A4, FOXC2, MEOX2, NME3, CLDN2, DPYSL4, BARX1, CSF2RB, KCNK3, LAMC3, C16orf54, SYT13, NKAIN1, CHST3, PYDC1, PADI2, COL9A2, CIITA, DOK5, PCP4L1, CR2, CT83, SDR16C5, ROR1, FOXI1, ISM1, VDR, CSF3R, AVPR2, RUNDC3A, MACROH2A2, PRELP, NAP1L2, PROM1, C1orf116, GABRE, CDC14B, ELF5, PDE9A, BPIFB2, CLSTN2, CCL18, TCEAL7, CALCA, SDK2, HOXA11, TWIST1, TSPAN7, CHRDL2, GLUL, MAL, CALML5, SCGN, PNMA2, IRS4, PPP1R14C, B3GNT5, SGPP2, XDH, NMU, MAMLD1, CXCL17, P4HA3, ARHGAP36, SRPX2, CABLES1, BMP6, P2RY10, KLHL38, CX3CL1, CCL20, PKP3, MUC5B, KLHDC7B, MYCN, FRMD3, KLK6, IRX4, HS3ST3B1, CPN2, UBD, CLDN11, SLC4A11, CACNA1H, INPP5D, VSIR, SLC15A2, KRT79, CD5, OSBPL3, SLC17A9, EPHA4, TREX2, VSNL1, KLHL41, IRF4, LCK, AMBP, ACAP1, KLK7, SP6, TAP2, DLX1, S100P, ADGRE5, HOXA10, IL6, TMEM121, MYRF, HEBP1, ANKRD2, ARMCX2, RPS4Y1, CCN5, OPRL1, SIX3, CCDC9B, IRF8, PIK3CD, CRYBB3, DUOX1, TAT, AGXT, FMO3, ABTB2, ARHGAP40, ADORA2B, LAMP3, SLC34A2, TFAP2B, SLC16A5, PTPN22, IL27RA, PCOLCE2, MAGEB2, GALNT12, C2CD4B, PCK2, SFMBT2, ITM2A, ZNF879, PSTPIP1, SIRPG, RASAL1, PPDPF, CXCL2, GPR27, HEPACAM, TINAG, MOXD1, WNT11, NPTX2, PLAGL1, PRR16, INSM1, TGFB2, SH2D1A, SPNS2, CLIC5, GOLGA7B, DKK1, IL21R, ZNF471, ZNF503, COMP, DAPK1, PIGR, KCNK5, PLA2G2A, PDZK1IP1, CGREF1, CXCR3, HOXA9, PDZD2, HLF, KDM5D, EIF1AY, IL1B, CD79A, SLC2A1, RGMA, SMPX, C17orf107, FGF3, TRIM2, SLC38A11, CYP1A2, SKAP1, PDK4, FOLR1, TCF7L1, LEP, MARCO, MARCHF9, TF, DAPL1, ADGRG2, HHIP, LAMP5, CHRM1, GPR50, PIK3AP1, DOCK2, CDH15, B3GNT7, ZNF92, UCP2, NQO1, ULBP2, CCL13, RPL36A, PRKX, AFF3, ALX4, MSMB, S100A8, BCL11A, KCNN2, KRT5, AQP3, FTCD, TNNT3, CX3CR1, DES, GINS2, KLK10, RNF128, STC1, PLP1, SEMA6D, ACTA1, GRAMD1B, SPRR1A, MYH11, IL4I1, UCHL1, COLGALT2, TMEM97, PAGE2B, ALDH3A1, EPN3, MYOCD, HLA-F, XAF1, CHST2, CALB2, SGCG, SPAG6, HLA-DOB, PCSK4, SCD5, C6orf15, TINAGL1, HOXD13, IFI44L, NFAM1, TMSB4Y, LONRF2, SEMA4G, TMEM37, EPHB6, KLK5, EN1, CRISPLD1, COL7A1, PPP1R16B, ODAM, LGALS12, SPRR3, CRTAC1, ZNF404, HOXB13, MAP4K1, CPA2, PTGER4, DLK1
Column: 13293_2024_638_MOESM1_ESM.xlsx-Table_3-Gene_ID

Genes (577): CPAMD8, RARRES1, MT3, HBA2, MYO1G, BOC, CHGA, ASCL1, CASP1, TTLL12, GJB5, LACRT, CXCR6, CRISPLD1, CXCL17, CCL22, TINAG, CX3CL1, CITED1, TMEM37, SEMA4G, FAM89A, DCAF12L2, GSTP1, RPS4Y1, HOXA10, HEATR6, TM7SF2, TRAF1, B3GNT7, GPR27, PADI2, FOSL1, KRT79, PDGFD, TTYH1, CCL2, TMSB15A, COL7A1, PTPN7, XDH, DSG1, FERMT1, MOB3B, DUOX2, SCGB3A1, SLC6A14, IL6, FZD8, CLDN11, MZB1, PTPN22, ANPEP, STC1, RASL10B, AOC3, SKAP1, DNAJB13, ACTA1, ZNF711, PRKCB, VGLL1, MVD, FGF3, STAC2, EGFL6, S100P, TRPA1, LAGE3, POSTN, TAT, GALNT12, MAPK8IP2, COMP, MARCO, SLC38A11, SGPP2, IRF8, CR2, PSMB9, HOXA11, MAGEA4, MAL, NDP, COL11A2, CGREF1, CTSE, HLF, B3GNT5, ARC, GFRA3, SAA1, ELOVL3, RTN1, LYN, PTGER4, SEMA6D, ROR1, C2CD4D, MAP7D2, HAPLN3, DLX1, PYDC1, ALX4, CALCA, TAP1, FXYD3, MUC6, CALML3, LY6K, PAPLN, RNF43, TREX2, IL21R, GNG4, PSTPIP1, DUOX1, CPA6, SASH3, GLUL, COL9A2, FRMD3, LAMC3, RNASE7, CLSTN2, FOXC2, ITM2A, RASGRP1, CCL16, VDR, NKAIN1, IRX1, KRT19, TMEM121, PCP4L1, ASB9, SLFN5, PPP1R16B, P3H2, IL6R, DCD, IL4I1, EIF1AY, DUSP9, C2CD4B, HOXD13, CCDC9B, RASAL1, LSS, MSLN, PDZRN3, EPN3, KIF1A, CYP26B1, APOC1, SOX11, PIK3CD, CHI3L2, DLX2, TREM1, TSPAN8, GAL, AQP5, TGFB2, NTRK2, RCSD1, SCIN, MYH11, DLX5, ADAP1, IKZF1, GINS2, SPNS2, JAK3, PCK2, GOLGA7B, CSF3R, COL23A1, SIX3, ANKRD2, H2AJ, MAP4K1, WIF1, TCF7L1, NCCRP1, GABRE, ZNF750, SLC4A11, ADGRG2, SP6, STUM, BPIFB2, C6orf15, SMPX, PDLIM2, SDR16C5, NGFR, TNMD, PRELP, GPR143, AMDHD1, TLE4, CYP1A1, OSBPL3, MSMB, F10, MYF6, MFSD2A, MOXD1, ARHGAP36, PFKFB2, HLA-DOB, PPP1R14C, TNNT3, IL27RA, SALL1, CLDN2, NQO1, NAP1L2, TCEAL7, SRPX2, GPC3, HACD1, PLEKHB1, ZFY, SLC16A5, CPA2, MYCN, CD5, PLP1, GPRIN2, HSF4, NPTX2, AMBP, VSIR, HPX, FOXI1, RUNDC3A, PAGE1, PAGE2B, GPM6B, GRAMD2A, NMU, AFF3, SLC5A8, WT1, UNC5A, ENPP2, ITM2C, PHLDB2, SLC25A10, SPRR1A, SYT13, EPHB6, GJB1, INPP5D, TFAP2B, MAGEB2, TFR2, CCN5, SLC15A2, PIGR, RNF128, ACAP1, MYRF, MMP12, HEPACAM, GPR15LG, ADRA1B, MYF5, ACE2, LDOC1, KLHL38, SP5, SCGN, AVPR2, PSORS1C2, RBP4, SPOCK2, TSPAN7, SDK2, SLC34A2, PDK4, CHRM1, ASS1, KLK8, CRYBB3, NRTN, BEX5, HOXA9, CCL20, CHST3, SGCG, KRT4, ADCY5, CA4, DLK1, S100A8, HOXB13, KRT86, DPYSL4, SCT, CHRDL2, TRIM31, ALDH3A1, MAP3K8, TMSB4Y, PCSK1N, RNF223, ZNF354C, TMEM156, SPAG16, C16orf54, SFMBT2, ACKR2, FGFR4, PCK1, SPAG6, ARMCX2, RBM24, ALPL, ANTKMT, KLK7, CLCA2, ZNF404, CAPN6, ZNF92, PNMA2, G6PC1, KCNMB1, PRR16, CD27, CD79B, PSAT1, LAMP3, MYH1, SLC5A1, PLAGL1, DOCK2, ULBP2, SIRPG, CCL13, ANGPTL4, GZMB, ECEL1, DCX, C6orf141, IL10RA, MGAT3, ID4, GUCA2A, FOLR1, SLC2A1, C4BPA, TM4SF4, RSPO3, P4HA3, CHGB, ZNF471, PDZD2, RGMA, LONRF2, DES, CX3CR1, PDE9A, CACNG4, NCALD, OPRL1, CD79A, CABLES1, MEOX1, MAGEA1, F7, IRF4, NAA10, KCNK3, CXCR3, SPRR2A, FABP7, IL1B, SCD, CPN2, SLC38A3, ACKR1, PIK3AP1, TRPV4, SCD5, HLA-F, SBSN, ALAS1, IL2RG, INSM1, XAF1, RPL36A, ZNF503, TOX, S100A9, FTCD, COLGALT2, UCHL1, TAP2, FAM124A, UCP2, CHRDL1, ATP12A, SLC5A12, ZCCHC12, SRPX, LGALS12, PCOLCE2, CT83, HOXA5, LEP, CLDN6, PDZK1IP1, ADORA2B, SOX8, LAX1, TENT5A, SCNN1A, HMGCS2, SFRP1, CXCL2, KCNJ1, SLC44A4, DKK1, MAMLD1, MEOX2, GRAMD1B, DAPL1, GSTM3, AOX1, RIPPLY1, KCNH2, SPRR1B, LRRC8C, TNFRSF17, MUC5B, DPP4, EPHA4, ZNF486, NAGS, ITPR3, LCN2, PKP3, ABCC4, SLC7A3, PLTP, LYNX1, IRS4, DAPK1, TIMP4, DSC3, ATP6V1C2, SLC22A11, PI15, KLHL41, KLHDC7B, ISM1, CDH15, KHDRBS3, KDM5D, CACNA1H, KCNN2, FGF19, CPNE5, VTN, BMP8B, TMEM97, BCL11A, EN1, CRTAC1, TINAGL1, PKIA, CYP1A2, CHST2, CHI3L1, PRKX, TRIM2, ABTB2, SLC17A9, FATE1, DDX3Y, TCF21, WNT11, HS3ST3B1, C1orf116, ST6GAL1, CCL18, ITIH5, TCN1, CLIC5, SCUBE1, C17orf107, UBD, ODAM, LCK, NME3, TUBA3C, ARHGAP40, IFI44L, HEBP1, PYY, HLA-G, AGXT, FMO3, KLK5, LAMP5, TMEM47, ELF5, RARA, ATP6V0A4, GPR50, SPRR3, GLYATL2, PPARA, CSF2RB, CDK6, TFF2, CYP4F22, CALB2, KLK6, PGGHG, IRX4, PLA2G2A, CDKN1C, BARX1, KLK10, KLHL13, FAM171A1, DOK5, TUBB2B, NFAM1, FBXO27, NXPH1, CHIT1, COL2A1, TF, LY6D, BMAL2, MACROH2A2, ODC1, ICAM1, SERPINB5, KLK14, TWIST1, PCSK4, KRT5, CIITA, CDC14B, CALML5, BCAN, SLFN11, PPDPF, WDFY4, AQP3, PROM1, SH2D1A, DCDC2, MID1, CORO6, NHLRC4, MYOCD, METRN, CD247, KCNK5, HHIP, NUDT10, MLLT11, PKP1, CRABP1, VSNL1, WNT6, EPSTI1, BMP6, ZNF879, P2RY10
Column: 13293_2024_638_MOESM1_ESM.xlsx-Table_3-Gene_Symbol

Genes (14): TMEM156, CPM, ABCB5, TCF23, PPP1R12B, AKR1B10, B3GNT3, RHBG, WIPF2, RHEX, MYBPC1, RIPPLY3, POU5F1, STUM
Column: 13293_2024_638_MOESM1_ESM.xlsx-Table_4-Gene_symbol

Genes (71): HTR2B, APOA1, SELP, LYZ, CD2, PADI3, MMP13, ORM1, MT1A, KCNMB1, HBB, ZFY, NPY, SERPIND1, KDM5D, LYVE1, MMP3, CD247, BAAT, CCND1, ADH1A, SEC14L2, TOP2A, CCR5, GJA1, CD3E, GSTA2, PPBP, SORD, HAPLN1, PNLIP, TUBA3E, EDN1, LIPF, S100A9, SBK1, S1PR4, CCL11, ELOVL5, AHSG, CALCB, ITIH2, SERPINA4, ALAS1, ORM2, CDO1, ADH1B, CACNG4, CD3D, CEL, TFF2, PAH, TNFRSF17, ADH1C, FGA, SSTR2, CXCL10, AQP3, FGG, ADRA2A, SLAMF7, TRPA1, AVPR1A, ADORA2B, CACNG1, GSTM3, HAO2, CHRM2, TNF, CD274, SFTPA1
Column: 13293_2024_638_MOESM1_ESM.xlsx-Table_7-GeneSymbol; 13293_2024_638_MOESM1_ESM.xlsx-Table_7-GeneID

Genes (118): PRKCB, EFEMP1, WIF1, NCKAP1L, SLC1A2, MYOCD, NFIB, DSG3, CD96, NCOA7, SLC7A11, BPIFB4, ESRP1, SLFN13, ANK2, CD38, RIMS2, ITGB4, CLDN19, PPARA, KDM5D, TSPAN7, MYO10, SLC6A11, CCR2, PGR, MYRF, SNAP25, THSD4, ATP6V0D2, ALDH1A2, CBX2, MME, NPTX1, UPK2, DCX, CYBRD1, KCNK5, ZNF471, SAMSN1, RHOBTB1, TRIM55, ICAM1, KLK10, B3GNT3, B4GALNT3, PRLR, PDK4, CXCL5, SHC4, GABBR2, CHGA, KIF1A, AFF3, PI15, CPLX2, CEACAM19, IL33, ZNF711, ZNF486, CTAG2, ARL14, CYTIP, DDX3Y, ELF5, HAND2, PPP1R12B, ASTN1, PROM2, DCDC2, PMAIP1, GREB1, NR0B2, BCAN, FN1, VGF, PLEKHG4B, HORMAD1, PKP1, KCNMB1, CACNA1H, TMEM100, MAMLD1, C3orf80, HOXA11, CHRDL1, F3, LONRF2, PIK3AP1, SCG2, ESR1, UNC5D, GPM6B, EHF, SLC16A5, MYRIP, HLF, CEACAM7, GLUL, STAT4, PDK1, NPC1L1, IDI1, DSC2, FAM174B, SMPX, HHIP, FAM169A, GABRP, IGF2, GPRIN3, GATA3, INSM1, RND3, VAV3, NETO2, MECOM, MYCN
Column: 13293_2024_638_MOESM1_ESM.xlsx-Table_8-GeneID; 13293_2024_638_MOESM1_ESM.xlsx-Table_8-mRNA

Genes (130): NECTIN4, IFNAR2, FCGR2A, PGR, CTLA4, CD274, HTR2C, PRKCQ, DNMT1, PTK6, MS4A1, METAP2, KDR, PARP1, POLA1, TOP2A, TFF1, AOC1, GABRQ, PDCD1, NTRK3, F3, ESR1, JAK3, NFKB1, A2M, HPRT1, RRM2B, EEF2, GABRD, GABRG3, NR4A3, RRM2, EGFR, IL2RA, TF, HTR2B, CSK, PCDH19, ERBB2, BCL2, TOP2B, COMP, RRM1, AKR1C3, MGP, TLR8, KCNH2, ORM2, FCGR3B, CDK6, ANXA1, GABRP, CA2, MAOB, ERBB3, GABRA3, JAK2, GABRE, HDAC8, TNFSF11, TINAGL1, NTRK2, IL1B, S100B, FGF1, KIT, GABRA2, MET, CDK4, FDPS, TNF, IGF1R, RET, IL6, MAP2K1, S100A8, PPY, IL2RB, CD38, CD3D, AR, FGFR4, MAP2K2, TNK2, HTR3B, SSTR2, FGFR1, LCK, PRKCB, LYN, HDAC6, DDR2, AXL, SLAMF7, S100A2, TYK2, NTRK1, PSMB9, EZH2, SRC, HDAC5, BMX, CD79B, FGFR3, DDR1, BRAF, PTGS2, HCK, CCND1, BTK, MAPK8, NR0B1, IL2RG, POLA2, ORM1, S100A9, AKT1, FCGR3A, TNFRSF17, IMPDH2, CP, KRAS, MTOR, CALM1, TACSTD2, MAPK1, MAOA, PDGFRB, NR3C1
Column: 13293_2024_638_MOESM1_ESM.xlsx-Table_9-GeneID

Genes (131): PCDH19, EZH2, GABRP, IGF1R, MTOR, TF, S100A9, CDK6, KIT, CD3D, GABRE, PSMB9, RET, KRAS, KCNH2, AKT1, RRM2B, TNFRSF17, BRAF, S100A8, PGR, ERBB3, IL1B, RRM2, AOC1, PDGFRB, ORM2, IL6, FCGR3A, S100A2, MAOA, FCGR3B, ARG1, EEF2, F3, BMX, FCGR2A, TFF1, FGFR1, CD38, HCK, BCL2, NR3C1, MS4A1, PTK6, TNFSF11, SRC, PARP1, MAP2K2, TNK2, HTR2B, NR4A3, LYN, GABRA2, TNF, CD274, AKR1C3, A2M, CCND1, JAK2, FGFR3, AR, AXL, LCK, CD79B, NTRK1, TLR8, HTR2C, TOP2A, GABRG3, PTGS2, PRKCQ, PNP, NTRK2, EZH1, CDK4, NR0B1, HDAC5, ERBB2, HTR3B, DNMT1, IFNAR2, MGP, HPRT1, POLA2, DDR2, MAOB, SLAMF7, FGF1, NECTIN4, IL2RB, ESR1, NFKB1, IL2RA, CA2, IL2RG, CP, S100B, PDCD1, COMP, PRKCB, TOP2B, MAP2K1, MET, HDAC6, TYK2, GABRA3, MAP2, MAPK8, IMPDH2, TACSTD2, EGFR, HDAC8, ORM1, BTK, CTLA4, CSK, DDR1, SSTR2, JAK3, ANXA1, FGFR4, MAPK1, GABRQ, RRM1, POLA1, FDPS, GABRD, NTRK3, KDR, CALM1
Column: 13293_2024_638_MOESM1_ESM.xlsx-Table_9-GeneName

Genes (39): PRKX, TNFSF4, SERPINA6, SLC25A53, IGF1R, TRPA1, TP53, IGF2R, NR3C1, GPR171, SOD3, SLC4A1, TMPRSS2, CRP, BRAF, STC1, ATR, ACE2, ARC, AR, IGF2, IRS1, IL6R, SOD1, BEX4, KIT, KDM6A, AFP, SNAP25, PAX8, ASNS, HPX, ZFX, STAT3, PRL, ESR1, FST, CXCL12, IRF3
Column: 13293_2024_638_MOESM1_ESM.xlsx-Table_10-GeneSymbol_Title_Abstract_AND_sex_difference_Title_Abstract_AND_cancer_Title_Abstract

Paper: PMC11342657
